Paper: PMC4763414
Source: Rummagene, which extracts columns of genes from supplementary tables. Genes are given as human symbols even where the study used another organism, and not in the table's order.

Column: 12885_2016_2195_MOESM1_ESM.docx-1-Clinical_variables
Genes (5): EGFR ERBB2 ERBB3 ERBB4 ESR1
